Paper: PMC11084253
Source: Rummagene, which extracts columns of genes from supplementary tables. Genes are given as human symbols even where the study used another organism, and not in the table's order.

Column: ijms-25-04792.nxml-Table_2-Gene_Name
Genes (13): ACVRL1, ADORA2B, ADRB1, ARG2, BMP6, GALNT13, MAPK8, MTHFR, NEDD4L, NOS3, PRELP, RASA3, TGFBR3
